Paper: PMC13581524
Source: Rummagene, which extracts columns of genes from supplementary tables. Genes are given as human symbols even where the study used another organism, and not in the table's order.

Column: v1.xml-Table_3-Target_protein
Genes (5): CPT1A STAT3 PDHA1 SDHA CPS1
